Gene lists read by software from the paper's tables and supplementary files (Rummagene). Names were converted to human gene symbols, whatever the organism studied; row order is not kept.

Genes (84): BCL6, C3, C3AR1, CCL11, CCL13, CCL16, CCL17, CCL19, CCL2, CCL21, CCL22, CCL23, CCL24, CCL3, CCL4, CCL5, CCL7, CCL8, CCR1, CCR2, CCR3, CCR4, CCR7, CD14, CD40, CD40LG, CEBPB, CRP, CSF1, CXCL1, CXCL10, CXCL2, CXCL3, CXCL5, CXCL6, CXCL8, CXCL9, CXCR1, CXCR2, CXCR4, FASLG, FOS, IFNG, IL10, IL10RB, IL15, IL17A, IL18, IL1A, IL1B, IL1R1, IL1RAP, IL1RN, IL22, IL23A, IL23R, IL5, IL6, IL6R, IL9, ITGB2, KNG1, LTA, LTB, LY96, MYD88, NFKB1, NOS2, NR3C1, PTGS2, RIPK2, SELE, TIRAP, TLR1, TLR2, TLR3, TLR4, TLR5, TLR6, TLR7, TLR9, TNF, TNFSF14, TOLLIP
Column: Table_1.docx-0-Unnamed_0
Caption: donor, and ccl19 was not detected in WBCs, but was induced in infected PBMCs (**Table S1**)  Click here for additional data file

Paper: PMC8453012 (part 3 of 3)
